Paper: PMC4133153
Gene lists read by software from the paper's tables and supplementary files (Rummagene). Names were converted to human gene symbols, whatever the organism studied; row order is not kept.

Column: pgen.1004549.s020.xlsx-de_exons_txt-Gene_Symbol
Caption: with a false discovery rate (FDR) of less than 5% when comparing all populations (**Table S1**)  Differentially spliced exons. Significant at the FDR<5% threshold. FC is fold change, CPM is counts per million, and LR is likelihood ratio.(XLSX)  Click here for additional data file
Genes (78): RNF167, IDH3G, ARPC4, MX1, CCDC88B, RPLP1, RPLP2, GPX1, PLEKHO1, PFN1, SETD2, LY75, RPL37A, TFRC, ALDH3A2, SNX22, ASPM, BST2, UBA52, GSTM4, CORO1A, LMAN2, LGALS1, UBXN1, P2RX5, RPL18, ARPC2, CD22, RPS9, MZB1, TUBB2A, LY75-CD302, HLA-DQA1, UCP2, RPL13, HLA-DRB1, RPL35, DDX3X, TMPRSS3, MBNL1, LSP1, EIF3K, FAM167A, ITPA, RPL5, RPL11, H2AJ, TUT4, PRRC2C, LILRB1, TMSB10, APOBEC3H, NDUFA13, PSMB3, ARPC1B, EDF1, RPL36, CSTB, RPL28, PPIB, POLR2L, TUBB2B, HLA-DPA1, ELOB, RPL8, USP5, COX6B1, NUSAP1, ENO1, ENO2, RPL27A, PTK2B, UGCG, PSMC5, CD37, HLA-DQB1, FCER2, TNFRSF13B

Column: pgen.1004549.s021.xlsx-Sheet1-Gene_symbol
Caption: attempted replication populations [32]. We also identified 44 differentially expressed transcripts at ≤5% FDR (**Table S2**)  Differentially spliced transcripts. Significant at the FDR<5% threshold. FC is fold change, CPM is counts per million, and LR is likelihood ratio.(XLSX)  Click here for additional data file
Genes (24): LILRA1, GRPR, CHL1, SDR42E1, THNSL2, BEND4, ZNF831, C9orf152, PLXNB3, DRP2, SYT2, FRMD6, SRPK3, FCRL4, CYP4F3, VAV3, ZEB2, SGCZ, LAMA3, NRCAM, RAVER2, IQUB, TTN, PLEKHH1
